Paper: PMC9138636
Source: Rummagene, which extracts columns of genes from supplementary tables. Genes are given as human symbols even where the study used another organism, and not in the table's order.

Column: biomedicines-10-00969.nxml--Gene_Name
Caption: in the tumorigenesis and the progression of cancers, including glioblastoma [12,13] (Figure 2 and **Table 1**)  List of reported functions of m6A regulatory proteins in glioblastomaMETTL3METTL14WTAPFTOALKBH5YTHDF1YTHDF2YTHDF3YTHDC1HNRNPCHNRPA2/B1IGF2BP1IGF2BP2IGF2BP3eIF3BeIF3DeIF3E
Genes (13): YTHDF2, HNRNPC, METTL14, IGF2BP1, FTO, YTHDF1, WTAP, YTHDF3, ALKBH5, METTL3, IGF2BP2, YTHDC1, IGF2BP3
